Paper: PMC12634065
Source: Rummagene, which extracts columns of genes from supplementary tables. Genes are given as human symbols even where the study used another organism, and not in the table's order.

Column: ijmm-57-01-05692.nxml-Table_I-Target
Genes (6): MAPK14, MMP9, MAPK1, MMP13, MAPK8, MMP3
